Source: Rummagene, which extracts columns of genes from supplementary tables. Genes are given as human symbols even where the study used another organism, and not in the table's order.

Genes (34): SOD1, APP, NEFH, ANG, NEK1, PSEN1, NOTCH3, C9orf72, CCNF, FIG4, PSEN2, MAPT, CHMP2B, SETX, FUS, TYROBP, CSF1R, OPTN, TUBA4A, GRN, SQSTM1, ITM2B, SPAST, DCTN1, VCP, TBK1, CFAP410, TARDBP, VAPB, PFN1, ALS2, TREM2, UBQLN2, UBQLN1
Column: 415_2021_10521_MOESM1_ESM.docx-0-Symbol
Caption: Supplementary file1 (DOCX 58 KB)

Genes (13): DCTN1, TBK1, ITM2B, OPTN, SETX, CHMP2B, APP, ALS2, FIG4, PSEN1, NOTCH3, CCNF, CSF1R
Column: 415_2021_10521_MOESM1_ESM.docx-4-Gene
Caption: Supplementary file1 (DOCX 58 KB)

Genes (5): SOD1, C9orf72, TARDBP, SQSTM1, FUS
Column: 415_2021_10521_MOESM1_ESM.docx-5-Gene
Caption: Supplementary file1 (DOCX 58 KB)

Genes (14): APP, ITM2B, FIG4, CHMP2B, NOTCH3, DCTN1, SETX, CHCHD10, TBK1, UBQLN1, CCNF, CSF1R, SQSTM1, OPTN
Column: 415_2021_Article_10521.nxml--Gene
Caption: rarely involved in ALS, ALS/FTD continuum, or other types of degenerative dementia (Table S1), **3**  Clinical features of FTD/ALS continuum genes mutations carriersNOTCH3TARDBPC9orf72CHCHD10SOD1

Genes (5): NOTCH3, SOD1, C9orf72, CHCHD10, TARDBP
Column: 415_2021_Article_10521.nxml--Other_mutations
Caption: rarely involved in ALS, ALS/FTD continuum, or other types of degenerative dementia (Table S1), **3**  Clinical features of FTD/ALS continuum genes mutations carriersNOTCH3TARDBPC9orf72CHCHD10SOD1

Paper: PMC8463338
